Paper: PMC13722380
Source: Rummagene, which extracts columns of genes from supplementary tables. Genes are given as human symbols even where the study used another organism, and not in the table's order.

Column: jci-136-205606-s192.pdf-1-Antibody
Genes (16): CCR6 CCR7 CD14 CD27 CD33 CD4 CD40 CD69 CD8A CR2 CXCR3 ICOS IL7R PTPRC SDC1 TIGIT

Column: jci-136-205606-s194.xlsx-Table_2-Unnamed_6
Genes (352): ABTB3 ACE ACHE ADAM23 ADGRE1 ADGRV1 ADTRP AIRE AKAP12 ALOX5 ANKRD55 ARC ARHGAP42 ARHGEF28 ARL4D ARMCX1 ARRDC4 ASCL2 ATL1 ATP1B2 B3GAT1 B3GNT7 B3GNT8 BCAT1 BEX1 BLK BNC2 C14orf132 C2CD4A C4BPB CA2 CARD9 CBARP CCL20 CCNJL CCR10 CCR4 CCR6 CCR9 CCSER1 CD109 CD200 CD248 CD40LG CD8A CDCA7 CDHR1 CDO1 CEACAM4 CEBPD CELA1 CES1 CFAP161 CFAP95 CHADL CHDH CHGB CHN1 CHSY3 CIMAP2 CLDN1 CLEC11A CLECL1 CLNK CMSS1 CNIH2 CNKSR3 COL5A1 CPM CPNE7 CSF2RB CTTNBP2NL CXCL10 CXCL13 CXCR5 CXCR6 CYGB CYP7B1 CYSLTR1 DAB2IP DACT1 DBH DEAF1 DHDH DLGAP1 DLX2 DNAH8 DRC3 DTNA EDA EDAR EDN3 EFNA5 EGR1 EML1 EMP1 ENTPD1 ENTREP3 EPB41L3 EPGN ERVH48-1 F5 FAM153A FAM184A FANK1 FAP FCRL6 FERMT2 FGFBP2 FHIP1A FILIP1L FLT1 FOXP3 FRMD3 FSBP FXYD2 GALR2 GATA2 GEM GIPC2 GNA11 GNA15 GNG4 GPC2 GPR15 GPR25 GPR27 GREM2 GSC GZMB GZMH H1-1 H3C12 H3C13 H3C2 H4C1 H4C2 HBEGF HEMGN HERC5 HES4 HLF HOXA10 HOXB9 HPCAL4 HYKK ICA1 IFIH1 IFIT1 IFIT2 IFIT3 IFNG IGF1R IGFBP7 IGFL2 IL10 IL17RB IL18RAP IL23R IL4I1 IL9R INPP4B ISG15 ITGA2 ITGAM KCNH8 KCNK1 KCTD15 KIR2DL1 KIR2DL3 KIR2DL4 KIR2DS4 KIR3DL1 KISS1 KIT KLF4 KLHL29 KLRC1 KLRC2 KLRC3 KLRC4 KLRK1 KRT1 KRT2 KRT81 KRT86 KSR2 LHFPL6 LRRC32 LRRC49 LTK LY86 LYPD3 MAGI2 MAPRE3 MCAM MCMDC2 ME1 MKI67 MLC1 MLF1 MMP28 MT3 MTFR2 MXRA8 MYC MYO15B NACAD NCAM1 NCR1 NCS1 NEFL NET1 NOG NOTCH2NLB NRCAM NREP NT5E NTN4 NTRK2 NXPH4 OAS2 OASL ODAD4 OSR2 OVOL1 PAK3 PASK PCBP3 PCDH1 PCLAF PDCD1 PDE8B PDZD7 PF4V1 PGAP1 PHEX PHLDA2 PKP2 PLAAT5 PLS3 PLXNA4 PMAIP1 PMCH PRCD PROK2 PRRG4 PRSS35 PRSS57 PTGDR2 PTGDS PTGS1 PTK7 PTPN13 PTPRK PTPRO RAB13 RAI2 RASD1 RBMS3 RBPMS2 REG4 RHEBL1 RIGI RND1 RNF175 RNF207 ROBO1 RORB RORC RSAD2 RTKN2 RTP4 S100B S100P SALL2 SDK1 SEMA3A SEMA3G SEMA4A SEMA5A SERPINE2 SERPINF1 SESN3 SFRP5 SGIP1 SGPP2 SH2D1B SH3BGRL2 SH3RF2 SH3RF3 SHC2 SHISA2 SLC10A1 SLC1A7 SLC22A23 SLC38A3 SLC4A10 SNAI1 SORCS2 SORCS3 SOX4 SPRY1 ST6GALNAC1 ST8SIA1 STAP1 STPG4 SULT1B1 SYT4 TASL TBXA2R TCEAL2 TFCP2L1 TLE1 TM4SF19 TM6SF1 TMEM121 TMEM171 TMEM217 TMPRSS11E TNFRSF11A TNFRSF19 TNFRSF21 TNFRSF4 TNFSF11 TNS4 TOX2 TP63 TPBG TPPP TRIP13 TRIQK TRPC3 TSHR TSHZ2 TTC12 TTLL2 TUBB3 TXK UNC45B USP46 VCAM1 WNT11 YBX3 ZC3H12C ZCCHC12 ZNF101 ZNF165 ZNF462 ZNF667 ZNF683 ZP1

Column: jci-136-205606-s196.xlsx-Sheet1-M1_genes
Genes (116): ACP5 ACSL1 ADORA2A AGRN AGTRAP ARG2 BATF BATF2 BIRC3 CCND2 CCRL2 CD14 CD274 CD38 CD40 CD86 CFLAR CPD CXCL16 CXCL9 DDX60 DENR DHX58 DUSP2 EBI3 EHD1 EIF2AK2 ELL2 FLNB GADD45B GAS7 GCH1 GGCT GPR84 GRAMD1A HCK HDC ICAM1 IFI35 IFIH1 IFIT2 IFNAR2 IL12A IL12B IL15RA IL17RA IL1RN INHBA IRF7 IRF9 IRGM ISG20 ITGA5 ITGAL JAK2 JDP2 LCN2 LMO4 MAP3K5 MEFV MET MITD1 MMP14 MS4A6A MTDH NFKB2 NFKBIA NFKBIB NFKBIZ NOTCH1 NUPR1 OAS3 PARP9 PDPN PELI1 PILRA PSMB8 PSMB9 PSTPIP2 PTGES PTGS2 PVR RAB32 RBPMS RNF114 RSAD2 SAMSN1 SERPINB2 SERPINE1 SKIL SLC15A3 SLC25A37 SLC31A1 SLCO3A1 SLFN12 SLFN12L SNX10 SNX20 SOCS3 SOD2 ST3GAL3 STAT1 STAT2 SYK TAP2 TAPBPL TLR2 TNFRSF1B TNIP1 TRAF1 TRIM25 VASP VCAM1 VCAN ZBP1 ZUP1

Column: jci-136-205606-s196.xlsx-Sheet1-Used
Genes (114): ACP5 ACSL1 ADORA2A AGRN AGTRAP ARG2 BATF BATF2 BIRC3 CCND2 CCRL2 CD14 CD274 CD38 CD40 CD86 CFLAR CPD CXCL16 CXCL9 DDX60 DENR DHX58 DUSP2 EBI3 EHD1 EIF2AK2 ELL2 FLNB GADD45B GAS7 GCH1 GGCT GPR84 GRAMD1A HCK HDC ICAM1 IFI35 IFIH1 IFIT2 IFNAR2 IL12A IL15RA IL17RA IL1RN INHBA IRF7 IRF9 IRGM ISG20 ITGA5 ITGAL JAK2 JDP2 LCN2 LMO4 MAP3K5 MEFV MET MITD1 MMP14 MS4A6A MTDH NFKB2 NFKBIA NFKBIB NFKBIZ NOTCH1 NUPR1 OAS3 PARP9 PDPN PELI1 PILRA PSMB8 PSMB9 PSTPIP2 PTGES PTGS2 PVR RAB32 RBPMS RNF114 RSAD2 SAMSN1 SERPINB2 SERPINE1 SKIL SLC15A3 SLC25A37 SLC31A1 SLCO3A1 SLFN12 SLFN12L SNX10 SNX20 SOCS3 SOD2 ST3GAL3 STAT1 STAT2 SYK TAP2 TAPBPL TLR2 TNFRSF1B TNIP1 TRAF1 TRIM25 VASP VCAM1 VCAN ZBP1
